Gene lists read by software from the paper's tables and supplementary files (Rummagene). Names were converted to human gene symbols, whatever the organism studied; row order is not kept.

Genes (5): DPP4, DPP6, FAP, DPP10, ACE2
Column: main.nxml--Human_Protein
Caption: result showed that both ACE2 and DPP4 ranked in the top five human proteins (**Table 1**)  The Top Five Predicted Human Proteins Interacting with SARS-CoV-2 S by Three MethodsDPP4FAPDPP10DPP6ACE2

Paper: PMC7219414
